Gene lists read by software from the paper's tables and supplementary files (Rummagene). Names were converted to human gene symbols, whatever the organism studied; row order is not kept.

Genes (6): C5, C4A, C6, CD4, C3, C2
Column: pone.0249295.s001.docx-0-NLI
Caption: MDRO-negative patient who was identified in the EMSCI database of the Heidelberg SCI Center (**S1 Table**)  Neurological and functional status of matched participants at early stage.(DOCX)  Click here for additional data file

Paper: PMC7997009
